Gene lists read by software from the paper's tables and supplementary files (Rummagene). Names were converted to human gene symbols, whatever the organism studied; row order is not kept.

Genes (20): ICAM1 VEGFA MMP1 IFNG IL10 TNF AHR JUN MMP2 CD40LG IL2 NFKBIA MAPK8 MMP9 IL4 EGFR MPO IL6 MAPK1 PPARG
Column: dddt-16-4205.pdf-0-Gene_Symbol; dddt-16-4205.nxml--Gene_Symbol
Caption: activity between the receptor and the ligand.18–20 The bonding interaction data are shown in **Table 1**  Molecular Docking Results in Terms of the Binding Energy of Luteolin with 20 Anti-AD Core TargetsIL4IL10IL6IFNGMAPK8NFKBIAAHRTNFIL2MAPK1ICAM1CD40LGMMP9MMP1MPOEGFRVEGFAPPARGJUNMMP2

Paper: PMC9748122
